Paper: PMC12780011
Gene lists read by software from the paper's tables and supplementary files (Rummagene). Names were converted to human gene symbols, whatever the organism studied; row order is not kept.

Column: 41419_2025_8215_MOESM1_ESM.pdf-1-Unnamed_1
Genes (7): KIF11 KRT5 KRT9 RPL10 RPL3 RPL4 RPLP2

Column: 41419_2025_8215_MOESM1_ESM.pdf-3-KRT6B
Genes (7): DDX5 NPM1 RBMX RPL12 RPL18 RPL23 RPL7

Column: 41419_2025_8215_MOESM1_ESM.pdf-4-Unnamed_0
Genes (9): EEF1A1 ILF3 KRT13 KRT16 RPL13 RPL15 RPL17 RPL24 RPS8

Column: 41419_2025_8215_MOESM1_ESM.pdf-5-RPL38
Genes (7): ACTB HSPA8 HSPD1 RPL27 RPL8 RPS18 RPS27

Column: 41419_2025_8215_MOESM1_ESM.pdf-6-RPS3
Genes (8): DHX9 RPL11 RPL13 RPL37 RPS11 RPS16 RPS19 VDAC2

Column: 41419_2025_8215_MOESM1_ESM.pdf-7-RPS25
Genes (6): RPL30 RPL31 RPL32 RPS15 RPS2 TUBA4A

Column: 41419_2025_8215_MOESM1_ESM.pdf-8-Unnamed_0
Genes (9): ALB CCN1 DDX3X PHB2 RPL26 RPS13 RPS23 RPS3A RPS6

Column: 41419_2025_8215_MOESM1_ESM.pdf-10-PRDX1
Genes (10): DCD H1-10 RPL14 RPL18 RPL23 RPL28 RPL36 RPS15 RPS17 TMX1

Column: 41419_2025_8215_MOESM1_ESM.pdf-11-Unnamed_1
Genes (8): ACTN4 RPL29 RPL35 RPS12 RPS14 RPS20 RPS9 TRIM2

Column: 41419_2025_8215_MOESM1_ESM.pdf-12-Unnamed_0
Genes (8): FXR1 IMMT KRT74 MRPL1 P4HB RPL10 RPL36 RPN1

Column: 41419_2025_8215_MOESM1_ESM.pdf-13-Unnamed_1
Genes (8): ATP2A1 CLTC KCTD5 LPCAT3 RPL35 RPL5 STX7 TXN

Column: 41419_2025_8215_MOESM1_ESM.pdf-14-Unnamed_0
Genes (7): ALDOB MYH9 MYO6 PC RPL21 STAU1 VIM

Column: 41419_2025_8215_MOESM1_ESM.pdf-15-ATP5O
Genes (5): CDC42 DLST HSPA9 SDHB VCP

Column: 41419_2025_8215_MOESM1_ESM.pdf-18-SRSF6
Genes (8): ALDH9A1 FAU FH FMO1 GLUD1 H1-0 RPL19 TLN1

Column: 41419_2025_8215_MOESM1_ESM.pdf-19-Unnamed_1
Genes (7): ALPL BTF3 CCT6A DDOST IDH3A MDK TMED2

Column: 41419_2025_8215_MOESM1_ESM.pdf-21-Unnamed_0
Genes (7): CIRBP EIF2S3 GOT2 LARP1 NUDT1 SNRPD1 TAF15

Column: 41419_2025_8215_MOESM1_ESM.pdf-22-PHB
Genes (9): GK LACTB MYH14 PURA RBM39 SRSF8 SRSF9 SUB1 TRA2B

Column: 41419_2025_8215_MOESM1_ESM.pdf-23-L1
Genes (9): LYAR MRM3 OPA1 PTMS RPL37 RPS21 RPS27L SNRPD1 SRP14

Column: 41419_2025_8215_MOESM1_ESM.pdf-25-Unnamed_0
Genes (8): CCDC9 DDX39A FBL GAPDH MIF PRMT5 PRSS1 RPL36

Column: 41419_2025_8215_MOESM1_ESM.pdf-26-EIF2S1
Genes (6): CRNN FUT1 GAR1 NOP2 PTBP1 SRSF7

Column: 41419_2025_8215_MOESM1_ESM.pdf-27-Unnamed_1
Genes (8): ANO2 ATP5PB FUS HK1 OR4N4 RDX SRSF10 TSPYL1

Column: 41419_2025_8215_MOESM1_ESM.pdf-28-DECR1
Genes (9): CFL1 H3-3A H3-3B HRNR ILF2 MRPS9 SDHA SKP1 XRCC6

Column: 41419_2025_8215_MOESM1_ESM.pdf-30-ATP5B
Genes (7): KRT10 KRT2 KRT9 NUCLEOLIN RPLP2 RPS8 YBX1

Column: 41419_2025_8215_MOESM1_ESM.pdf-33-RPL13
Genes (10): NPM1 RPL13 RPL14 RPL18 RPL23 RPL24 RPL28 RPL30 RPL7 RPS18

Column: 41419_2025_8215_MOESM1_ESM.pdf-34-Unnamed_0
Genes (8): HSPD1 RPL15 RPL27 RPL31 RPS11 RPS16 RPS2 RPS9

Column: 41419_2025_8215_MOESM1_ESM.pdf-35-Unnamed_1
Genes (7): DHRS4 ILF3 RPL11 RPL21 RPL23 RPS23 RPS3A

Column: 41419_2025_8215_MOESM1_ESM.pdf-36-KIF11
Genes (7): DDX5 P4HB RBMX RPL22 RPL8 RPS15 RPS6

Column: 41419_2025_8215_MOESM1_ESM.pdf-38-Unnamed_0
Genes (7): ACTB ALB CCN1 RDX RPL29 RPS15 RPSA

Column: 41419_2025_8215_MOESM1_ESM.pdf-39-RPL34
Genes (5): CHLSN RPL27 RPL32 RPS14 RPS3

Column: 41419_2025_8215_MOESM1_ESM.pdf-40-PHB2
Genes (7): CALR DDX3X H1-10 RPL35 SDHA TMX1 TXN

Column: 41419_2025_8215_MOESM1_ESM.pdf-42-Unnamed_0
Genes (7): ALDOB DHX9 IDH3A MAPT MYO6 RPL9 VDAC3

Column: 41419_2025_8215_MOESM1_ESM.pdf-43-Unnamed_2
Genes (7): CYC1 DLST MDK PPIG PRSS1 RPS20 UQCRC1

Column: 41419_2025_8215_MOESM1_ESM.pdf-45-RPS7
Genes (7): GATA5 HSPA9 MYH9 RPL5 RPS19 SRRM3 VDAC2
